Paper: PMC12009531 (part 2 of 2)
Gene lists read by software from the paper's tables and supplementary files (Rummagene). Names were converted to human gene symbols, whatever the organism studied; row order is not kept.

Column: 12014_2025_9534_MOESM2_ESM.xlsx-Supplemental_Table_7-Gene
Genes (1010): A2ML1 AATF ABCA2 ABCE1 ABHD14B ABI1 ABO ACACA ACAD10 ACAD9 ACAT1 ACAT2 ACP3 ACSF2 ACSS3 ACTN4 ACTR1A ACTR1B ADAM10 ADD1 ADD3 ADH1B ADH5 ADHFE1 AFAP1L2 AFDN AGK AGL AGO1 AGO2 AGTRAP AHCYL2 AIFM1 AIMP2 AK2 AKAP7 AKR1B1 ALAD ALCAM ALDH18A1 ALDH1B1 ALDH1L1 ALDH2 ALDH3A2 ALDH4A1 ALDH9A1 ALG11 ALG5 ALOX12B ALOX15B AMACR AMD1 AMPD2 AMT ANO7 ANTXR1 ANTXR2 ANXA1 ANXA2 ANXA4 ANXA8 AOC1 AOX1 AP1G1 APEX1 APOBEC3F APOBEC3G ARF6 ARFGEF2 ARHGAP27 ARHGAP6 ARHGEF18 ARHGEF3 ARHGEF37 ARID1A ARL6IP5 ARMCX1 ARMCX2 ARPC1A ARPC3 ARPC4 ARRDC1 ASNS ASPN ASS1 ATAD3A ATAD3B ATE1 ATG12 ATG16L1 ATG5 ATP1A1 ATP1B1 ATP1B3 ATP6V1H ATP8B1 AZGP1 B3GALT6 B3GAT3 BAG3 BAIAP2 BAZ1A BBS1 BCAP29 BCAS1 BDH1 BDH2 BICDL2 BIN3 BLTP1 BLVRB BMS1 BNIP3L BOLA2 BOP1 BYSL BZW1 BZW2 C11orf98 C2orf72 C6orf132 C9orf152 CADM4 CALML3 CAMKK2 CAMSAP2 CAPG CAPN1 CAPN5 CAPS CASK CASP1 CAST CAT CBR1 CBX3 CBX7 CCDC117 CCDC51 CD38 CD46 CD47 CD9 CDC42BPB CDC42BPG CDC50B CDK1 CDK5RAP3 CDKL5 CEBPZ CELSR1 CENPB CEP131 CEP170 CEP57 CGREF1 CHD3 CHKB CHLSN CHMP1B CHMP2B CHMP5 CHN2 CHP1 CHRAC1 CIAO3 CKB CLDN4 CLDND1 CLIC3 CLIC6 CLMN CLN5 CLPB CLPP CLPX CMAS CMBL CMSS1 CNIH4 CNN2 COBL COL12A1 COL17A1 COL4A6 COL7A1 COLGALT1 COMMD10 CORO2A CPA6 CPAMD8 CPE CPNE4 CPPED1 CRACR2A CRIP1 CRISPLD2 CROCC CRTAC1 CRYAB CRYBG1 CRYM CSAD CSTA CSTB CTBS CTNNA1 CTNNA2 CTNNB1 CTNND1 CTPS1 CTSB CXorf38 CYB5R2 CYCS CYP20A1 CYP27A1 DAB2IP DAD1 DAP3 DAPK1 DARS2 DCAF13 DCAKD DCTPP1 DCUN1D5 DDB2 DDOST DDR1 DDRGK1 DDX10 DDX20 DDX21 DDX27 DDX28 DDX39A DDX52 DDX54 DDX55 DDX56 DENND2D DGKA DGKD DHCR7 DHFR DHRS7B DIAPH1 DKC1 DLG1 DLG5 DNAJA4 DNAJB2 DNAJC10 DNAJC25 DNMT1 DNTTIP2 DOCK1 DOCK5 DOCK9 DPCD DPYS DSC2 DSC3 DSG2 DSP DTNB DYNLL2 E2F4 EARS2 EBNA1BP2 ECE2 ECHDC2 ECSIT EFHD1 EFHD2 EFNB2 EFR3A EFS EHD4 EIF4G3 ELAPOR1 EMC1 EMG1 EMILIN3 EML1 EML2 ENOSF1 EPB41L1 EPB41L3 EPDR1 EPHX2 EPM2AIP1 EPS8L2 ERAL1 ERG28 ERLEC1 ERLIN1 ERLIN2 ERMP1 ERP29 ESD ESF1 ETV6 EXOC2 EXOC5 F11R F9 FAM135A FAM174B FARP2 FASTKD4 FBL FBXO44 FBXO7 FCGBP FDFT1 FDX1 FEN1 FERMT1 FGD4 FGGY FH FLNB FLOT1 FLOT2 FNBP4 FOXRED1 FRAS1 FTL FTSJ3 FURIN FZD1 G3BP1 GALE GALNS GAN GAR1 GCLC GCNT1 GCNT2 GEMIN4 GGA2 GLYATL1 GMPR GNAI2 GNAI3 GNG12 GNG4 GNL2 GNL3 GNPDA1 GOLGA7 GOLM2 GPATCH4 GPD1L GPI GPR108 GPSM1 GRAMD1A GRTP1 GSDMA GSR GSTA2 GSTM2 GSTM3 GSTP1 GTPBP4 H1-0 H1-5 H6PD HAAO HCCS HDAC6 HDHD5 HEATR1 HEATR5B HGD HIP1R HLTF HMGCS1 HNRNPA1 HOMER2 HPS3 HSD17B10 HSD17B13 HSP90AB1 HSPA4L HSPB1 HSPD1 HTATIP2 HTRA2 HYCC2 IDI1 IFI16 IGSF9 IL17RA ILDR1 IMP3 IMP4 IMPDH2 INPP1 INPP5A INPPL1 IPO4 IQGAP1 IQGAP2 IRF6 IST1 ISYNA1 ITGA1 ITGA2 ITGA3 ITGA6 ITGB4 ITIH5 JAG1 JUND JUP KBTBD11 KCTD12 KDELR3 KDM5C KDSR KIAA0513 KIAA1217 KIAA1671 KLC1 KLHL36 KLK2 KLK3 KPNA2 KRAS KRR1 KRT13 KRT14 KRT15 KRT17 KRT19 KRT2 KRT23 KRT25 KRT27 KRT3 KRT4 KRT5 KRT7 KRT72 KRT79 KRT8 LAGE3 LAMA3 LAMB3 LAMC2 LARP1 LARP7 LARS2 LBR LDAH LDHB LETM1 LIFR LIG3 LIN7A LIN7C LMNA LMNB1 LMNB2 LPCAT1 LPCAT2 LRPPRC LRRC1 LRRC8A LRRFIP2 LSAMP LSS LYAR LYRM1 MAD2L1 MAGT1 MAP2K2 MAP3K4 MAP3K6 MAP4K4 MARCKSL1 MAT2A MAT2B MAVS MBOAT7 MCAT MCFD2 MCM6 MCMBP MDH2 MGST3 MIEF1 MIPEP MISP MISP3 MLH1 MLPH MOB3A MOCS2 MORC3 MPDZ MPHOSPH10 MPP7 MPZL2 MRM3 MRPL17 MRPL18 MRPL19 MRPL21 MRPL27 MRPL3 MRPL37 MRPL43 MRPL44 MRPL49 MRPL50 MRPL58 MRPS18A MRPS18B MRPS2 MRPS22 MRPS26 MRPS28 MRPS34 MRRF MRTO4 MSI2 MSMB MTFMT MTG1 MTHFD1L MTHFD2 MTMR10 MTPAP MTUS1 MVB12B MVD MVK MYBBP1A MYCBP MYCBP2 MYEF2 MYH14 MYO10 MYO5B MYOF NAAA NAALADL2 NAB2 NADK2 NAGK NANS NAP1L1 NAPA NAPG NAT1 NAT10 NAV1 NBEAL1 NCDN NDRG2 NDRG3 NDUFAF1 NECTIN1 NEFH NFIB NFXL1 NGDN NHERF2 NHP2 NHSL3 NIBAN2 NIFK NIP7 NIPAL3 NIT1 NLE1 NME1 NME2 NME6 NOA1 NOL10 NOL11 NOL6 NOL7 NOL8 NOM1 NOP14 NOP16 NOP2 NOP53 NOP56 NOP58 NOS3 NPM1 NR3C1 NRAS NSA2 NT5C NT5DC3 NTAN1 NUCLEOLIN NUDT12 NUDT8 NUDT9 NUP210 NXF1 OCLN ODF2 ODR4 OLFM4 OLFML3 OPHN1 OS9 OSTC OSTF1 OTUD6B OXA1L OXSM P3H1 P3H2 P4HA1 PABPC4 PACSIN2 PAFAH1B1 PAGE4 PAICS PALM2AKAP2 PALM3 PALMD PALS1 PAPLN PBDC1 PBX2 PCBP2 PCDH1 PCYOX1 PDCD11 PDE11A PDE9A PDF PDHX PDLIM1 PDXP PEBP4 PECR PES1 PGRMC1 PHACTR4 PHF8 PHGDH PHPT1 PHYHD1 PHYKPL PI4KA PIP4K2C PITHD1 PKN1 PKP1 PKP2 PLCD1 PLCH2 PLD3 PLEC PLEKHA6 PLIN2 PLOD3 PLPP6 PLS1 PML PMPCA PMPCB PNPLA2 PNPT1 POF1B POGLUT3 POLD1 POLE3 POLG2 POLR1A POLR1B POLR1E POLR2H PPAN PPAT PPIC PPL PPP1R13L PPP1R14B PPP1R3D PPP1R7 PPP2CB PPP2R5A PRDX5 PRKCD PRMT3 PROM2 PRR36 PRRC2A PRXL2A PTER PTGES2 PTGFRN PTGR1 PTK2B PTMA PTPMT1 PTPRA PTPRU PTRH1 PUDP PUM3 PURA PUS1 PUS7 PWWP2A PXDC1 PYCARD PYCR1 PYCR2 PYGB QSOX2 R3HCC1 RAB13 RAB17 RAB27A RAB27B RAB29 RAB8B RABGGTA RAD23B RALB RALBP1 RBM34 RBM47 RBMX RDH11 RDX REEP5 REPIN1 REPS2 RETSAT RFC3 RHBDD1 RHBDD2 RIMOC1 RIOK1 RNASEL RNF170 RNF185 RNH1 ROBO1 ROCK1 ROR2 RPF1 RPF2 RPL7L1 RPN1 RPN2 RPS4Y1 RPUSD3 RRAS2 RRM1 RRP1 RRP12 RRP15 RRP7A RRP8 RRP9 RRS1 RSL1D1 RTN4 RUVBL1 RUVBL2 RWDD4 S100A10 S100A11 S100A14 S100A2 S100A6 S100P SACM1L SBF1 SCAMP3 SCD SCG2 SCO2 SCP2 SCRN1 SDAD1 SDC1 SEC14L2 SEL1L SEMA4B SEPSECS SERF2 SERPINB5 SERPINB8 SET SFN SFRP4 SFSWAP SFXN3 SFXN4 SGPL1 SGSM3 SH2D3A SH3BGRL2 SH3BGRL3 SH3D19 SH3PXD2B SHROOM2 SHTN1 SIAE SIDT1 SLC12A7 SLC14A1 SLC22A23 SLC22A3 SLC25A10 SLC25A13 SLC25A25 SLC27A1 SLC2A10 SLC30A4 SLC35A1 SLC37A4 SLC39A10 SLC39A6 SLC44A1 SLC44A2 SLC45A3 SLC9A1 SLC9A2 SLFN5 SLIRP SMC4 SMOC1 SMPDL3B SNAP23 SNCG SNTB2 SNU13 SNX19 SNX30 SNX33 SOAT1 SOD2 SORD SP100 SPART SPCS2 SPOCK3 SPON1 SRFBP1 SRGAP2 SRM SSBP1 STARD10 STAT3 STIM2 STING1 STS STT3A STT3B STX18 STX4 STXBP3 STXBP5 SUCLA2 SULT2B1 SYBU SYNE3 SYT7 SYTL4 TAB1 TACC2 TACSTD2 TAF7 TANGO2 TASOR2 TBC1D10A TBL3 TCOF1 TDP2 TECR TFB1M THOC6 THSD4 TIA1 TIMCC TIMM44 TIMM8B TIMP1 TINAGL1 TKT TM7SF2 TMC6 TMED3 TMEM132A TMEM33 TMEM43 TMEM79 TMLHE TMOD2 TMSB4X TMT1A TMTC3 TMX2 TNFAIP2 TOMM22 TOMM40 TOMM5 TOMM6 TOMM7 TOP2B TOR1AIP1 TP63 TPRN TRA2A TRAP1 TRAPPC1 TRAPPC13 TRAPPC4 TRIM22 TRIM28 TRIM29 TRIM5 TRIP12 TRMT1 TRMT10C TRMT5 TRPM4 TSFM TSPAN15 TTC39A TTC7B TTI1 TUBA4A TUBB TUBB2A TUBG1 TXNRD1 UAP1 UAP1L1 UBA7 UBE2E1 UBE2O UBE4A UBR5 UBTD2 UCHL1 UCK2 UFL1 UFM1 UFSP2 UHRF2 URB1 URB2 UTP11 UTP14A UTP18 UTP25 UTP3 UTP4 UTP6 UTRN VAMP7 VAMP8 VANGL2 VARS2 VILL VPS37C VPS4B VPS8 VSTM2L VWA5A WDR12 WDR3 WDR36 WDR43 WDR46 WDR55 WDR7 WDR75 WDR81 WDR89 WDR91 WFS1 WWOX XPNPEP1 XPO6 YBX1 YIPF1 ZDHHC20 ZDHHC5 ZFAND1 ZFHX3 ZFYVE19 ZFYVE21 ZG16B ZNF185 ZNF217 ZNF318 ZNF827 ZNHIT6 ZNRD2

Column: 12014_2025_9534_MOESM2_ESM.xlsx-Supplemental_Table_8-Gene
Genes (1326): AAAS AACS AARS1 AARS2 ABAT ABCB6 ABCB7 ABCC1 ABCC4 ABCF3 ABHD11 ABHD12 ABHD14B ABI1 ABLIM1 ACAA1 ACACA ACAD8 ACADSB ACAT2 ACBD3 ACLY ACOX1 ACSF2 ACSF3 ACSL1 ACSL3 ACSS1 ACTL6A ACY1 ACYP1 ADAR ADI1 ADNP ADO ADPRS ADRM1 ADSS2 AFDN AGA AGRN AHCYL2 AHNAK2 AK1 AKAP17A AKR1A1 ALCAM ALDH18A1 ALDH2 ALDH6A1 ALG1 ALG2 ALYREF AMACR AMDHD2 ANP32A ANP32B ANTXR2 ANXA6 ANXA7 AOX1 AP1G1 AP1M2 AP1S2 AP2A2 AP2M1 APEX1 API5 APLP2 APOBEC3G APOBR APRT AQR ARAP1 ARCN1 ARF4 ARF5 ARF6 ARFGAP2 ARFGAP3 ARFGEF1 ARFGEF2 ARFIP1 ARFIP2 ARHGAP18 ARHGAP4 ARHGAP45 ARHGDIA ARHGEF10L ARHGEF2 ARID1A ARID1B ARL1 ARMC6 ARPC5 ARPP19 ARSA ASAH1 ASPA ASPN ASPSCR1 ATAD3A ATF1 ATG3 ATG7 ATL3 ATP13A1 ATP1A2 ATP1B1 ATP6AP1 ATP6V0A1 ATP9A ATPAF2 ATXN2L AUH AUP1 AZGP1 BAG6 BAIAP2 BAX BAZ1B BBS2 BCAM BCAR1 BCAS1 BCL10 BCLAF1 BCR BIN1 BIN2 BIRC6 BMP2K BOLA2 BOP1 BORCS6 BPNT1 BPNT2 BRD3 BRI3BP BTF3L4 BUB3 BYSL C11orf68 C17orf75 C19orf53 C1orf116 C8orf82 CACNA2D1 CACYBP CAMK2G CAMKK2 CANT1 CAPRIN1 CAPS CASC3 CASP1 CASP14 CAV1 CBFB CBR3 CBX3 CC2D1A CCAR1 CCDC12 CCDC43 CCDC47 CCDC86 CCDC90B CCZ1B CD2AP CD81 CDC42EP1 CDC42EP5 CDH1 CDK2 CDKN1B CELF1 CES1 CGN CHCHD6 CHD4 CHDH CHERP CHGB CHM CHMP1B CHORDC1 CHTOP CIAPIN1 CIRBP CLEC11A CLINT1 CLPB CLPP CLPX CLSTN1 CLTA CMPK1 CNDP2 CNN2 CNOT1 CNOT12 CNPY2 COA3 COASY COBLL1 COG1 COG2 COG3 COG5 COG6 COG8 COL15A1 COMMD2 COMMD5 COMMD9 COMP COPA COPB1 COPB2 COPE COPG1 COPS7A CORO1B CORO2B CORO7 COTL1 COX7A1 CPA4 CPD CPOX CPSF1 CPSF2 CPSF6 CPSF7 CPT2 CRACD CRIP1 CRLF3 CROT CRTAP CRYM CSK CSNK1D CSPG4 CST1 CSTA CSTB CSTF1 CSTF3 CTBP2 CTBS CTH CTNNA1 CTNNB1 CTNND1 CTSD CTSZ CTTN CUL4A CWC15 CYBB DARS1 DARS2 DAZAP1 DBI DCAF1 DCAF7 DCAF8 DCD DCTPP1 DCXR DDAH1 DDAH2 DDI2 DDR1 DDT DDX17 DDX18 DDX21 DDX23 DDX27 DDX39B DDX3X DDX46 DDX5 DDX54 DEF6 DEK DERL1 DHRS7B DHTKD1 DHX15 DHX30 DHX38 DHX57 DHX9 DIAPH1 DIDO1 DIP2B DIS3L2 DKC1 DLG1 DMKN DNAJA3 DNAJC17 DNAJC2 DNAJC3 DNAJC7 DNASE2 DNMT1 DNTTIP2 DOCK6 DOCK7 DOP1B DPP3 DPP4 DPP7 DSC1 DSC2 DSG2 DSP DSTN DTD1 DTNA DTYMK DUSP23 DYNC1I1 EARS2 EBNA1BP2 ECI1 EDF1 EEF1A2 EEF1D EEF1E1 EEFSEC EFHD1 EIF2B2 EIF2B5 EIF2S1 EIF2S2 EIF3B EIF3F EIF3G EIF3J EIF4A1 EIF4A3 EIF4B EIF4E EIF4G1 EIF4G3 EIF6 ELAC2 ELAVL1 ELOC EMILIN3 EML3 EML4 ENG ENOPH1 ENOSF1 ENPEP ENPP4 ENY2 EPDR1 EPHB4 EPHX1 EPM2A EPRS1 EPS8L1 ERGIC1 ERH ERLEC1 ERMP1 ERP44 ETFB ETHE1 EVL EXOC8 FABP5 FAM120A FARP1 FASN FBL FBP1 FBXL8 FBXO22 FCHO2 FDPS FECH FEN1 FHIT FHL2 FHL3 FHOD1 FKBP1A FKBP3 FKBP4 FKBP5 FKBP9 FLG FLG2 FLNB FLOT1 FLOT2 FLYWCH2 FMNL1 FMNL2 FNTA FRMD6 FRYL FUBP1 FUBP3 FUCA1 FUCA2 GAA GABPA GADD45GIP1 GAK GALE GALK2 GALNS GANAB GAR1 GART GATAD2B GATD1 GBA1 GBE1 GBF1 GCC1 GCC2 GCN1 GDPGP1 GEMIN4 GET3 GFAP GFM1 GFPT1 GFUS GGACT GGCT GGCX GGH GGPS1 GGT5 GHDC GIMAP1 GLA GLG1 GLO1 GM2A GMDS GMPPA GMPPB GMPR2 GMPS GNAO1 GNB1 GNE GNL1 GNS GOLGA2 GOLGA5 GOLGB1 GOLM1 GOLPH3 GORASP2 GOSR1 GPATCH8 GPD2 GPHN GPX1 GPX3 GRK2 GRSF1 GRWD1 GSPT1 GSS GSTM2 GSTM3 GSTZ1 GTF2A1 GTF2B GTF2F1 GTF3C1 GTPBP4 GUK1 GUSB H1-2 H1-5 H2AC20 H3-3A H4C1 HDGF HDGFL2 HDHD5 HDLBP HEBP2 HEXA HEXB HEXIM1 HGD HID1 HIP1R HLA-DRB1 HLCS HMBS HMGA1 HMGCS2 HMGN3 HNRNPA1 HNRNPA2B1 HNRNPA3 HNRNPAB HNRNPC HNRNPD HNRNPF HNRNPH2 HNRNPK HNRNPLL HNRNPM HNRNPR HNRNPUL1 HOOK2 HPGD HRNR HSBP1 HSD17B10 HSD17B4 HSP90AA1 HSP90AB1 HSPA12A HSPA14 HSPB8 HSPD1 HSPE1 HSPH1 HTT HYOU1 HYPK IDH1 IDH3B IFI30 IFIT1 IGBP1 IGF2R IGFBP7 IK ILF3 ILKAP INPP4A INPPL1 INTS13 INTS3 IPO13 IPO4 IPO8 IQGAP2 IRF2BP2 IRF9 IRGQ ISG15 ISLR ITGA11 ITGAX ITGB2 ITGB5 ITIH5 ITPR1 JAM3 JMY JPT2 JUP KHNYN KHSRP KIAA1191 KIAA1217 KIF13B KIF1B KIF5C KLK2 KLK3 KRT18 KRT8 KRT9 KTI12 L2HGDH LAMA2 LAMP1 LAMP2 LAMTOR3 LARS2 LCN1 LCP1 LGALS9 LGALSL LGMN LIG3 LIMA1 LIN7C LMAN1 LMNB1 LMO7 LOXL2 LRBA LRPPRC LRRC20 LRRFIP1 LSM1 LSM14A LSM3 LSM4 LSM6 LSM7 LSM8 LSP1 LUC7L2 LUC7L3 LYN LYPLA1 LYPLA2 LYPLAL1 M6PR MALT1 MAMDC2 MAN2A1 MAN2B1 MANBA MAOA MAP1A MAP1B MAP1S MAP2K3 MAP3K20 MAP7 MAT2A MATR3 MCAM MCCC2 MCM3 MCTS1 MDC1 MEMO1 MEN1 MEPCE METAP1 METTL13 METTL16 METTL3 MIA3 MICALL2 MIEN1 MIF4GD MIPEP MKRN2 MLST8 MMAB MMP14 MMUT MOGS MON2 MOXD1 MPDZ MPP1 MPST MPZ MRE11 MRI1 MROH1 MRPL11 MRPL15 MRPL19 MRPL20 MRPL28 MRPL3 MRPL37 MRPL38 MRPL39 MRPL43 MRPL44 MRPL46 MRPL49 MRPS16 MRPS23 MRPS26 MRPS28 MRPS34 MRPS9 MSH2 MSH6 MT-ND2 MTA2 MTHFS MTIF2 MTMR2 MTR MUCL1 MVD MX2 MXRA5 MXRA8 MYADM MYBBP1A MYDGF MYEF2 MYG1 MYLK MYO1D MYO1F MYO1G MYO5A MYO6 MYZAP NAA10 NAAA NAGK NAGLU NANS NAPRT NARS1 NBN NCAM1 NCBP1 NCBP3 NCF4 NCKAP1L NCOA5 NDE1 NDRG1 NDRG3 NECAP1 NECTIN2 NEDD4L NELFCD NEO1 NES NFKB2 NFS1 NFYC NGLY1 NHERF1 NHERF2 NIBAN2 NID2 NIF3L1 NLN NME1 NME2 NME3 NMRAL1 NMT1 NNT NOC2L NOC3L NOL9 NOLC1 NONO NOP2 NOP56 NOP58 NPC1 NPM1 NR2C2AP NRBP1 NRDC NSF NSUN2 NTMT1 NUB1 NUCB1 NUCKS1 NUCLEOLIN NUDCD1 NUDT16L1 NUDT19 NUDT2 NUDT4 NUDT5 NUDT9 NUMA1 NUP210 NUP58 NUP98 NXF1 OAS3 OCIAD1 OGFR OPLAH OS9 OSBP OSGEP OSTF1 OTUB1 OTUD7B OTULIN P4HB PA2G4 PABPC1 PABPN1 PACS1 PACSIN2 PAF1 PAFAH1B3 PAK1IP1 PAK2 PAK4 PAPSS1 PARP12 PAXX PBRM1 PC PCBD1 PCBP1 PCDH1 PCNA PCYT1A PCYT2 PDCD4 PDIA3 PDIA5 PDLIM5 PDXDC1 PEPD PES1 PEX11B PEX14 PFAS PFDN1 PFKL PGAM5 PGGT1B PGLS PGM2 PGM3 PHF5A PHF6 PHLDB1 PI4K2A PIGS PIH1D1 PIK3R1 PIP PIP4K2C PITHD1 PKP3 PLAC9 PLBD2 PLEKHF1 PLIN3 PLIN4 PLPBP PLXDC2 PM20D2 PML PMM2 PMPCA PMPCB PMVK PNN PNP PNPO PNPT1 POGLUT1 POLR1C POLR2D POLR2H POSTN PPA1 PPAT PPCS PPHLN1 PPIA PPID PPIE PPIH PPM1A PPM1B PPM1G PPP1CA PPP1R13L PPP1R14B PPP1R18 PPP1R8 PPP3R1 PPP6R1 PPT1 PRDX4 PREP PRKACB PRKAG2 PRKCA PRKDC PRKG1 PRMT5 PRP4K PRPF3 PRPF40A PRPF6 PRPF8 PRRC1 PRRC2C PSAP PSAT1 PSMA2 PSMA5 PSMA6 PSMB1 PSMB3 PSMB5 PSMB6 PSMC1 PSMC2 PSMC4 PSMC6 PSMD11 PSMD12 PSMD14 PSMD2 PSMD7 PSME2 PSME3 PSPC1 PTBP1 PTCD3 PTGES3 PTGS1 PTPN1 PTPN12 PTPN6 PTPRF PUS1 PWP2 PYCR1 PYGB PYM1 QKI RAB22A RAB27A RAB33B RAB3A RAB3B RAB3D RAB6A RABEP2 RABL3 RAD23B RAD50 RALBP1 RALGAPB RALY RAN RANBP2 RANBP9 RAPH1 RARS1 RASA3 RASSF2 RBBP4 RBM10 RBM12 RBM12B RBM14 RBM15 RBM17 RBM22 RBM25 RBM26 RBM27 RBM28 RBM39 RBM4 RBM47 RBM5 RBMX RBMXL1 RCC1 RCC2 RDH11 RENBP RGS10 RHBDF1 RHEB RHOT2 RIOX1 RNASEL RNASET2 RNF20 RNF213 RNF214 RNPEP RP2 RPAP3 RPF2 RPL10A RPL13 RPL13A RPL14 RPL17 RPL18A RPL19 RPL23 RPL23A RPL24 RPL26 RPL27 RPL28 RPL3 RPL30 RPL31 RPL32 RPL34 RPL35A RPL36 RPL38 RPL4 RPL5 RPL6 RPL7 RPL7A RPL8 RPRD1B RPS10 RPS11 RPS13 RPS15A RPS16 RPS18 RPS19 RPS20 RPS23 RPS24 RPS25 RPS26 RPS28 RPS3 RPS3A RPS4X RPS4Y1 RPS5 RPS6KA3 RPS7 RPS8 RPS9 RRAS RRM1 RRS1 RSL1D1 RTN1 RTN4 RWDD4 S100A7 SAE1 SAFB SAFB2 SAMD4A SAP18 SARNP SBF1 SBSN SCAMP1 SCARB2 SCFD1 SCFD2 SCIN SCP2 SCRIB SCRN1 SDSL SEC13 SEC14L2 SEC16A SEC23B SEC23IP SEC24B SEC24C SEC24D SEC31A SEC61B SEL1L SELENBP1 SELENOH SEPHS2 SERINC5 SERPINI1 SET SETD3 SF3B1 SF3B2 SF3B6 SFN SFPQ SFXN1 SGSH SGSM3 SH3BGRL3 SH3D19 SH3KBP1 SHARPIN SHC1 SHMT2 SHTN1 SIAE SIPA1 SLAIN2 SLC12A7 SLC25A1 SLC25A13 SLC25A22 SLC38A10 SLC39A7 SLIRP SLMAP SLTM SMARCA5 SMARCB1 SMARCD2 SMCHD1 SMOC1 SMS SNAPIN SNCG SND1 SNRNP200 SNRNP40 SNRNP70 SNRPA SNRPA1 SNRPB2 SNRPD1 SNRPD3 SNU13 SNX15 SNX18 SNX3 SOD1 SORD SORL1 SPARC SPNS1 SPON1 SPRYD4 SPTBN2 SPTLC1 SQOR SRA1 SRM SRP14 SRP68 SRP9 SRRM1 SRRM2 SRRT SRSF1 SRSF10 SRSF2 SRSF3 SRSF4 SRSF5 SRSF6 SRSF7 SRSF9 SSR3 SSR4 SSRP1 STAMBP STARD10 STAT1 STAU2 STEAP2 STIP1 STK10 STRAP STT3B STX16 STX5 STXBP2 SUB1 SUGP2 SUMF2 SUMO1 SUPT5H SURF6 SVIL SWAP70 SYAP1 SYK SYNGR2 SYT7 SYTL1 SZRD1 TACSTD2 TAOK3 TARS1 TARS2 TBC1D24 TBCA TBCK TBL2 TCEA1 TCERG1 TCF25 TCOF1 TEAD3 TECPR2 TERF2IP TGFB1 TGFBRAP1 TGM3 THBS4 THEM6 THOC6 THOP1 THRAP3 THTPA THUMPD1 THUMPD3 THYN1 TIA1 TIMM9 TKFC TM9SF3 TM9SF4 TMED10 TMED4 TMED5 TMEM115 TMEM214 TMEM263 TMEM87A TOLLIP TOMM5 TOP2B TOR1A TP53I3 TP53RK TPBG TPD52 TPMT TPP1 TPT1 TRA2A TRA2B TRAP1 TRAPPC12 TRAPPC13 TRAPPC3 TRIM28 TRIM56 TRIP12 TRMT1 TRNT1 TRRAP TSC22D4 TSNAX TSR1 TSSC4 TST TSTD1 TTC38 TTLL12 TUBB1 TUFM TXNDC17 U2AF1 UAP1 UAP1L1 UBA1 UBA5 UBAC1 UBE2E1 UBE2K UBE2O UBL4A UBQLN1 UBTF UCHL3 UCHL5 UFD1 UGDH UMPS UPF1 USO1 USP13 USP24 USP39 USP7 UTP20 VARS1 VAV1 VAV2 VCP VIRMA VPS26B VPS29 VPS36 VWA1 WBP11 WDFY1 WDR37 WDR45B WDR5 WDR82 WIPF2 WRNIP1 XAB2 XPNPEP1 XPNPEP3 XPO4 XRCC1 XRCC6 XRN1 YBX1 YKT6 YLPM1 YTHDC1 YTHDF3 ZC3H11A ZC3H14 ZC3H18 ZC3H4 ZC3HAV1 ZC3HC1 ZDHHC5 ZFP36L2 ZNF326

Column: 12014_2025_9534_MOESM2_ESM.xlsx-Supplemental_Table_10-Unnamed_2
Genes (8): EGFR ERBB2 FRK GART PDGFRB PSMB2 PSMB5 RXRA

Column: 12014_2025_9534_MOESM2_ESM.xlsx-Supplemental_Table_10-Unnamed_9
Genes (5): DNMT1 HDAC6 MAP2K2 RRM1 TOP2B
